Gene lists read by software from the paper's tables and supplementary files (Rummagene). Names were converted to human gene symbols, whatever the organism studied; row order is not kept.

Genes (32): VCAN, CDK5R1, MMP3, BRSK1, HMGCR, GATA2, MME, BCL2L2, PLAT, ETS1, C4A, CSF3, VEGFA, SERPINI1, AR, FCGR3A, IL1B, FOS, CDH1, CCN2, MEF2C, HSPB1, SP1, NPTXR, ABCA12, GRHL3, VIM, FLG, YBX1, CXCR4, C4B, USF2
Column: BMRI2021-6633563.nxml--Node
Caption: including C3, C4A, C4B, CXCL12, FCGR3A, FCGR3B, HSPB1, IL1B, MME, MMP3, PLAT, and VEGFA (**Table 9**)  The 12 overlapping genes between 48 feature selection-obtained crosstalk genes and periodontitis-related genes in the DisGeNET database. Among the 12 genes, 6 genes, C4A, C4B, CXCL12, FCGR3A, IL1B, and MMP3, were associated with chronic periodontitisC3C4AC4BCXCL12FCGR3AFCGR3BHSPB1IL1BMMEMMP3PLATVEGFA

Genes (12): CXCL12, MME, PLAT, VEGFA, FCGR3B, HSPB1, IL1B, C4A, FCGR3A, MMP3, C4B, C3
Column: BMRI2021-6633563.nxml--Gene_symbol

Paper: PMC8032519
